Paper: PMC8867708
Source: Rummagene, which extracts columns of genes from supplementary tables. Genes are given as human symbols even where the study used another organism, and not in the table's order.

Column: EVA-15-220-s001.xlsx-table_s11-gene_symbol
Caption: similarity with BLAST database entries; those that did often had uninformative gene symbols (Table **S11**)  Appendix S2  Click here for additional data file
Genes (30): ADAMTS6, ADCY8, ADRM1, AP1G1, CAMSAP1, CCT2, CEP295, CPLANE1, CPT1A, DDX19A, DIAPH2, EEF1AKMT4, EIF4G3, ENAH, GNB2, GPC6, IGF1R, ITGB6, L3MBTL1, NIPBL, NR2F2, PHF6, PPP2R2C, RPS6KA2, RTKN, SBF2, SLC47A2, SOX6, TBC1D2, WLS

Column: EVA-15-220-s001.xlsx-table_s12-gene_symbol
Caption: similarity with BLAST database entries; those that did often had uninformative gene symbols (Table **S11**)  Appendix S2  Click here for additional data file
Genes (394): AASDHPPT, ABCA2, ABHD18, ACBD4, ACER1, ACTN2, ACTR10, ADAP1, ADCY4, ADGB, ADGRG5, ADGRL3, ADGRV1, AGTR1, ALG1, ANKIB1, ANKRD44, ANKRD55, ANKRD65, ANP32B, AP1S2, APBB1, AQP4, ARFIP1, ARHGEF17, ARHGEF39, ARRDC3, ASH1L, ASIC1, ASIC2, ASXL3, ATP8B2, AXIN1, AZI2, B3GAT3, B3GNT3, B4GALT4, BABAM1, BAHCC1, BAZ1B, BICD1, BIRC6, BNIP3, BORA, BRAF, BRD7, BRF1, CAMTA1, CAPN9, CARNMT1, CBFA2T3, CCDC138, CCDC160, CCDC186, CCDC191, CCDC62, CCNA1, CCNJL, CD109, CDC14B, CENPI, CFLAR, CHST8, CILK1, CLASP1, CLEC16A, CLSTN2, COL7A1, COPB1, CPEB2, CSMD1, CTDSPL2, CTIF, DAP3, DCLK2, DDX31, DDX54, DENND2B, DENND5A, DHX57, DIDO1, DIP2B, DIXDC1, DMAC2, DOCK3, DOCK4, DOCK9, DPP10, DPP3, DPY19L1, DRAXIN, DSG2, DYRK1A, E4F1, EHMT1, EIF4B, ELL, ELMO1, ELMOD2, EN2, EPB41L3, EPB41L5, EPHA5, EPS15L1, ERBB4, ESCO2, EXOSC8, FAAH2, FAM193A, FAM219A, FAM227A, FAM241A, FBLN7, FBXW11, FHOD3, FKBP8, FMN2, FOXK2, FOXO6, FRYL, FSD2, FZD5, GAL3ST3, GALNT13, GALNT14, GALNT18, GDF11, GGT7, GKAP1, GOLGA5, GOLGB1, GPKOW, GRAMD1A, GREM2, GTPBP1, HAX1, HDAC11, HECTD4, HIPK3, HMGCR, HNRNPD, HOOK2, HS3ST6, HTT, HUWE1, IFT54, IKBKB, ILF3, INPP5D, INPPL1, INSR, INVS, IPO5, IQANK1, IRX2, ITFG1, ITGA3, ITGAE, ITGB1, ITPRID2, JAK1, KCNJ5, KIF1B, KIF3A, KLF16, KLHL34, KMT2D, KNOP1, LARGE1, LETM2, LIMS1, LINGO1, LINGO2, LNPK, LPP, LRMDA, LRP5, LRRC36, LRRK2, LUZP2, LVRN, LY86, MADD, MAEL, MAMLD1, MAN2C1, MAP7D2, MAPKAPK2, MAT2B, MBTPS1, MED6, MERTK, MGAT5B, MLIP, MLXIP, MOCS1, MON2, MPI, MRPL23, MYO19, N4BP2L2, NAE1, NCOA3, NECTIN1, NEDD4L, NEK9, NEO1, NKAIN3, NKD1, NLRX1, NR2E1, NR2F1, NR3C2, NR6A1, NRAP, NRXN1, NUAK1, NXN, OPA1, OSBP2, OSBPL2, OSTF1, OTX1, PARVB, PASD1, PAX2, PCIF1, PCSK2, PDCD6IP, PDE7A, PDGFA, PEX11G, PFDN5, PGAP4, PHC1, PHC2, PHETA1, PHF20, PHF20L1, PHF23, PHTF2, PICK1, PIK3R5, PIP4K2B, PLCD1, PLCG1, PLCL2, PLXDC1, PLXNB2, PNPO, POFUT2, POLK, POU2F3, PPFIA2, PPFIBP2, PPIL4, PRDM16, PRDM9, PRKD1, PROS1, PROSER3, PRRC2B, PRRC2C, PRRG2, PSMD2, PSMD8, PSMF1, PSMG2, PSMG3, PTEN, PTPN12, PTPN9, PTPRS, PTPRU, PTTG1IP, PURB, RAB42, RAB7B, RAB9A, RALGAPA2, RASSF1, RASSF4, RBBP6, RBBP7, RBM17, RBM27, RCBTB1, RDH10, RECQL, RERG, RHOBTB2, RICTOR, RIMS2, RIN2, RNF130, RNF220, RNF44, RPTOR, RRBP1, RTBDN, RUNDC1, RUNX3, RWDD2B, RYK, SART1, SBNO2, SEC24C, SEMA3G, SH2B1, SHANK2, SHANK3, SHOC2, SHROOM4, SIRT1, SKIC3, SLC12A2, SLC12A4, SLC17A9, SLC25A17, SLC25A3, SLC25A36, SLC4A4, SLC50A1, SLC9D1, SLIT3, SLITRK2, SLITRK6, SMURF2, SND1, SNX3, SPG7, SPIDR, SPTLC1, SRC, SREK1IP1, SRSF12, STK11, STX3, SUN2, SYCP3, SYK, SYT1, TAF1, TATDN3, TBCD, TDRD3, TEDC1, TEX2, TGFB3, TIAM2, TIPIN, TLE1, TMED4, TMEM135, TMEM186, TNFSF10, TOX3, TRAF2, TRRAP, TSC22D2, TSPOAP1, TTC3, TUBGCP3, TUT4, TUT7, U2AF1L4, UBE2U, UBE3D, UBFD1, UBN2, UNC80, UPB1, USP15, USP19, USP22, USP3, USP54, UXS1, VPS13B, VTI1A, WAPL, WDR43, WDR46, WDR49, WDR59, WIPI1, WNT7B, XPO5, ZAP70, ZC3H7B, ZCCHC2, ZNF469, ZNF652, ZZEF1

Column: EVA-15-220-s001.xlsx-table_s12-gene_symbol_caps
Caption: similarity with BLAST database entries; those that did often had uninformative gene symbols (Table **S11**)  Appendix S2  Click here for additional data file
Genes (463): AASDHPPT, ABCA2, ABHD18, ABHD4, ACADL, ACBD4, ACER1, ACTA2, ACTN2, ACTN4, ACTR10, ADAP1, ADCY4, ADGB, ADGRG5, ADGRL3, ADGRV1, AGAP1, AGTR1, ALG1, ANKIB1, ANKRD44, ANKRD55, ANKRD65, ANP32B, AP1S2, APBB1, AQP4, ARFIP1, ARHGEF17, ARHGEF39, ARL6, ARMC8, ARRDC3, ASH1L, ASIC1, ASIC2, ASXL3, ATOSA, ATP5F1A, ATP8B2, AXIN1, AZI2, B3GAT3, B3GNT3, B4GALT4, BABAM1, BAHCC1, BAZ1B, BCHE, BICD1, BIRC6, BNIP3, BORA, BRAF, BRD7, BRF1, CALY, CAMTA1, CAPN9, CARNMT1, CBFA2T3, CBFB, CCDC138, CCDC160, CCDC186, CCDC191, CCDC22, CCDC62, CCNA1, CCNJL, CCNY, CD109, CDC14B, CDKAL1, CENPI, CFAP46, CFLAR, CHCHD6, CHST8, CILK1, CLASP1, CLEC16A, CLSTN2, COL7A1, COPB1, COQ8B, CPEB2, CSMD1, CTDSPL2, CTIF, DAP3, DCLK2, DDX31, DDX54, DENND2B, DENND5A, DHX57, DIDO1, DIP2B, DIXDC1, DMAC2, DOCK3, DOCK4, DOCK9, DPF1, DPP10, DPP3, DPY19L1, DRAXIN, DSG2, DYRK1A, E4F1, EHMT1, EIF4B, ELL, ELMO1, ELMOD2, EMC8, EN2, ENAH, ENPP2, EPB41L3, EPB41L5, EPHA5, EPS15L1, ERBB4, ESCO2, EXOSC8, FAAH2, FAM193A, FAM219A, FAM227A, FAM241A, FAXDC2, FBLN7, FBXW11, FHOD3, FKBP8, FMN2, FOXC1, FOXK2, FOXL2, FOXO6, FRAT1, FRYL, FSD2, FZD5, G2E3, GAL3ST3, GALNT13, GALNT14, GALNT18, GDF11, GGT7, GKAP1, GOLGA5, GOLGB1, GPKOW, GRAMD1A, GREM2, GTPBP1, HAX1, HDAC11, HECTD4, HIPK3, HMGCR, HNRNPD, HOOK2, HS3ST2, HS3ST6, HSDL2, HTT, HUWE1, IFT54, IKBKB, ILF3, INPP5D, INPPL1, INSR, INVS, IPO5, IQANK1, IRX2, ITFG1, ITGA3, ITGAE, ITGB1, ITPRID2, JAK1, KCNJ5, KCNN2, KIF11, KIF1B, KIF3A, KLF16, KLHL34, KMT2D, KNOP1, LARGE1, LETM2, LFNG, LIFR, LIMS1, LIN37, LINGO1, LINGO2, LNPK, LPP, LRMDA, LRP5, LRRC36, LRRK2, LUZP2, LVRN, LY86, MADD, MAEL, MAMLD1, MAN2C1, MAP4K3, MAP7D2, MAPKAPK2, MAT2B, MBTPS1, MED6, MERTK, MGAT5B, MISP, MLIP, MLXIP, MOCS1, MON2, MPI, MPPED2, MRPL22, MRPL23, MRPL48, MRPS30, MYO19, N4BP2L2, NAE1, NCAPH2, NCOA3, NECTIN1, NEDD4L, NEK9, NEMF, NEO1, NKAIN3, NKD1, NLRX1, NR2E1, NR2F1, NR3C2, NR6A1, NRAP, NRSN1, NRXN1, NUAK1, NXN, OGDH, OPA1, OSBP2, OSBPL2, OSTF1, OTX1, PAPOLG, PARN, PARVB, PASD1, PAX2, PCDH8, PCIF1, PCSK2, PDCD6IP, PDE7A, PDGFA, PEX11G, PFDN5, PGAP4, PHC1, PHC2, PHETA1, PHF1, PHF20, PHF20L1, PHF23, PHLPP2, PHTF2, PICK1, PIK3R5, PINX1, PIP4K2B, PLCD1, PLCG1, PLCL2, PLXDC1, PLXNB2, PNPO, POFUT2, POLK, POU2F3, PPFIA2, PPFIBP2, PPIL4, PPP6R3, PPTC7, PRDM16, PRDM9, PRKCG, PRKD1, PROS1, PROSER3, PRRC2B, PRRC2C, PRRG2, PSMD2, PSMD8, PSMF1, PSMG2, PSMG3, PTAFR, PTEN, PTPN12, PTPN9, PTPRN2, PTPRS, PTPRU, PTTG1IP, PURB, RAB42, RAB7B, RAB9A, RALGAPA2, RASSF1, RASSF4, RBBP6, RBBP7, RBM17, RBM27, RBM44, RCBTB1, RDH10, RECQL, RERG, RFC2, RHOBTB2, RICTOR, RIMS2, RIN2, RNF130, RNF220, RNF44, RPTOR, RRBP1, RTBDN, RUNDC1, RUNX3, RWDD2B, RYK, SART1, SBNO2, SEC23IP, SEC24C, SEMA3G, SGPL1, SH2B1, SHANK2, SHANK3, SHOC2, SHROOM4, SIPA1L1, SIRT1, SKIC3, SLC12A2, SLC12A4, SLC17A9, SLC25A17, SLC25A3, SLC25A36, SLC35C1, SLC4A4, SLC50A1, SLC9D1, SLIT2, SLITRK2, SLITRK6, SMURF2, SND1, SNX3, SOD1, SP8, SPG7, SPIDR, SPTLC1, SRC, SREK1IP1, SRSF12, STK11, STX3, SUN2, SYCP3, SYK, SYT1, TAF1, TATDN3, TBCD, TDRD3, TEDC1, TEK, TEX2, TF, TGFB3, TIAM2, TIMM50, TIPIN, TLE1, TMED1, TMED4, TMEM135, TMEM186, TNFSF10, TOX3, TRAF2, TRRAP, TSC22D2, TSPOAP1, TTC3, TTLL1, TUBGCP3, TUT4, TUT7, U2AF1L4, UBE2E1, UBE2U, UBE3D, UBFD1, UBN2, UNC80, UPB1, USP15, USP19, USP22, USP3, USP54, UXS1, VPS13B, VTI1A, WAPL, WDR43, WDR46, WDR49, WDR59, WIPI1, WNT7B, XPO5, ZAP70, ZC3H7B, ZCCHC2, ZNF469, ZNF652, ZZEF1
